Paper: PMC7973579
Gene lists read by software from the paper's tables and supplementary files (Rummagene). Names were converted to human gene symbols, whatever the organism studied; row order is not kept.

Column: 41598_2021_Article_85439.nxml--Gene
Caption: cDNA generated as described above. Primers utilised in this experiment are listed in Table **2**  PCR primer sequencesSMTNCNN1ACTA2COL1A1FN1OXTRGAPDH
Genes (7): ACTA2, CNN1, COL1A1, FN1, GAPDH, OXTR, SMTN
